Paper: PMC8581055
Source: Rummagene, which extracts columns of genes from supplementary tables. Genes are given as human symbols even where the study used another organism, and not in the table's order.

Column: mmc2.xlsx-LSOX6_LOTX2-Unnamed_2
Caption: 5B, and differences in protein expression between the cultures were determined at day 35 (**Table S2**)  Table S2. Summary of the proteins that were significantly altered (Student’s t test; p < 0.05; FC > 2) between L-SOX6, L-OTX2, and L-control samples, related to Figure 7
Genes (30): AARS1 ALDOC CORO1C CRABP1 CRIP2 DCLK1 DDAH2 DDX17 DDX39B DHX9 DPYSL4 GOT1 GPI HNRNPC IGF2BP1 ILF2 LMNB1 PCBP2 PGAM1 PSMA7 RAB1A RPL4 RPS8 SF3B3 SLC25A4 SYNCRIP TARDBP TH VAT1 XRCC5

Column: mmc2.xlsx-LOtx2_LSOX6-Unnamed_2
Genes (21): ACLY ACTN1 ALCAM ANXA1 ANXA2 BSG CALR CKAP4 FLNA ICE2 KRT1 KRT16 KRT5 KRT6A KRT9 MYH9 PDIA4 RTN1 SERPINH1 SFPQ TPBG

Column: mmc2.xlsx-LSox6_LControl-Unnamed_0
Genes (6): DYNC1H1 FASN H2BC21 KIF5A MYH10 PRKDC

Column: mmc2.xlsx-LControl_LSox6-Unnamed_2
Genes (24): AARS1 ALCAM CALR CCT6A CRMP1 CTNNA2 CTNNB1 DPYSL5 EEF1A1 ENO1 GDI2 KRT16 KRT5 KRT9 MDH1 NCAM1 PDIA4 SFPQ TCP1 UBA1 USP5 VCP XPO1 XRCC5

Column: mmc2.xlsx-LControl_LOtx2-Unnamed_1
Genes (51): AARS1 APEX1 ATP6V1A CCT2 CCT5 CCT6A CORO1C CRABP1 CRMP1 CTNNA2 CTNNB1 CYP51A1 DDAH2 DDB1 DDX39B DPYSL4 DPYSL5 EEF1A1 GAPDH GDI2 GOT1 GPI HNRNPC HSPA1A HSPA6 IGF2BP1 ILF3 IPO5 LMNB1 MDH1 MIF NCAM1 NPEPPS PAICS PPP2R1A PSMA7 PSMD1 PSMD2 RPL4 SYNCRIP TARDBP TCP1 TH UBA1 USP5 VAT1 VAT1L VCP XPO1 XRCC5 YWHAE

Column: mmc2.xlsx-LOtx2_LControl-Unnamed_2
Genes (20): ACLY ACTB ACTN1 ANXA1 ANXA2 BSG CKAP4 COPG1 FLNA FLNB ICE2 INA KRT9 MARCKS MYH10 MYH9 SERPINH1 SPTAN1 SPTB TLN1
